Gene lists read by software from the paper's tables and supplementary files (Rummagene). Names were converted to human gene symbols, whatever the organism studied; row order is not kept.

Genes (5): MMP10, MMP13, MMP2, MMP7, MMP9
Column: v1.xml-Table_3-MMP

Paper: PMC5592128
